Paper: PMC9300468
Gene lists read by software from the paper's tables and supplementary files (Rummagene). Names were converted to human gene symbols, whatever the organism studied; row order is not kept.

Column: 41586_2022_4898_MOESM6_ESM.xlsx-Sheet1-Supplementary_table_4_Actively_co-translated_mRNAs_in_Clusters_1_to_7_in_Figure_5j
Caption: altered in CD36-dependent metastasis-initiating cells, we quantified nascent protein synthesis in all three subpopulations (CD**4**)  Co-translated mRNAs in CD44/CD36 subpopulations – see Supplementary Information file for full description
Genes (15): TCF20, ADRM1, TMED4, SNX8, WBP2, PCLAF, CDCA8, PTPRK, NME1, NAA30, CRBN, LZTR1, VPS37A, CHN1, FAM107B

Column: 41586_2022_4898_MOESM6_ESM.xlsx-Sheet1-Unnamed_1
Genes (38): RIN2, DAB2IP, GM2A, SULT1A1, FASN, KIF20A, EIF2B3, NHERF1, HDGF, ATM, STAT6, MRPL21, UPB1, PPP2R5D, GALNS, ANXA2, ANXA3, EIF4EBP1, TNS4, BCKDHA, GSTM1, PKM, ZCCHC10, PSAP, KRT19, DSG3, AACS, PIR, CRYZ, MVP, KANK2, CWC15, FRMD6, BLVRA, TTC14, HSPB1, SFXN3, ETFB

Column: 41586_2022_4898_MOESM6_ESM.xlsx-Sheet1-Unnamed_2
Genes (45): ASPH, PTPA, PKP1, UGP2, ALDH1A3, VCP, SEMA3C, PCYOX1, MTOR, DDX27, WWTR1, FKBP10, PDLIM7, KPNA1, LUZP1, DDX23, DPP3, RSBN1L, CDH3, TMTC3, PFKL, NELFCD, ACTN4, CLIC1, DDB1, ALDOA, ENO1, ZC3H13, PREB, PSMD6, CTU2, CADM1, ATP1A1, SFN, NECTIN1, MGST2, LBR, CAVIN1, HSP90B1, SNX7, GCLC, PRDX5, NRAS, MYADM, PXDN

Column: 41586_2022_4898_MOESM6_ESM.xlsx-Sheet1-Unnamed_3
Genes (45): BAG2, GBE1, CAVIN3, ABRAXAS2, PPP1R10, MCM6, ITGA2, LIMCH1, KLK9, HSP90AA1, RPA1, AKAP13, EHD2, MCAM, AP2A1, PRDX1, ALDH4A1, THOP1, FHL2, TPI1, GMPS, CLSTN1, TBC1D8, PDCD4, PRPF6, DCTPP1, TST, DPYSL3, LARP7, GTF2I, AHNAK2, HK1, HEXB, CDC42SE2, REEP4, UQCRH, PTBP2, UBE2T, CTTN, MTA3, NPEPPS, WDR18, DHX9, ALDH9A1, DPF2

Column: 41586_2022_4898_MOESM6_ESM.xlsx-Sheet1-Unnamed_4
Genes (44): PREP, SNRNP70, BUB3, RBBP4, CBR1, NOP14, VPS45, ADK, RAE1, VAT1, RBM12, CNP, RFC4, SNX1, POLR2B, SDHB, RAB5C, TAGLN2, ME1, CYB5R1, GPS1, ATP1B3, NOL6, URB2, PLCB3, H1-5, SMARCA2, PRDX6, PLOD2, STOML2, PSMA1, KIF1B, COG4, YME1L1, FAT2, PDAP1, PSMB5, CHD3, SFXN1, HK2, CNN2, MTCH2, NUDT5, DNAJC11

Column: 41586_2022_4898_MOESM6_ESM.xlsx-Sheet1-Unnamed_5
Genes (45): UQCRQ, MARCKSL1, LGALS3, L2HGDH, NDUFA2, NIPSNAP1, TMEM109, HMGB3, LYPLA1, GHDC, ALDH5A1, SRP14, EMC3, MBD2, NDUFA6, COX5A, DENND10, RIOX2, ENDOD1, UBE2H, S100A4, PLEKHA1, PMVK, GRN, YAP1, NUDT16L1, PALMD, VPS29, EXOSC7, COA3, FBLIM1, NPNT, UBE2R2, TMEM70, MRPL27, COASY, ARFIP2, VRK1, SMC6, METTL3, UBA3, CEP170, PTRH1, GLIPR2, PSMG1

Column: 41586_2022_4898_MOESM6_ESM.xlsx-Sheet1-Unnamed_6
Genes (45): ZBTB7A, ALG3, DDIT4, DLD, NAV1, PFAS, PHB1, UQCRC2, POLE2, SPHK1, PLAT, SYNE1, NRBP2, CNPY4, GANAB, ZBTB33, TUSC3, TTC9C, TMPO, RPL10, EPB41L1, ATAD3A, FUBP3, DYNLRB1, DAP, MPC2, HES1, ULBP2, ADAM7, HSPG2, SPRYD4, USP7, RUVBL2, CMTM3, CCNB2, ITGA3, PPM1G, ITGB5, EHD4, DCTN1, CCDC12, NUP210, DDR1, UBE2L3, LSM7

Column: 41586_2022_4898_MOESM6_ESM.xlsx-Sheet1-Unnamed_7
Genes (45): KPNA2, FBN1, APRT, HMGB2, TFAM, IFT25, PPP1CA, TBC1D9B, MPG, GPC1, NME3, RBMS1, GUK1, ITSN1, P3H1, MPST, FAM162A, SLU7, PSME3, COPS6, MIPEP, ZMYND8, ZC3H15, BRD3, KIF21A, DNAAF5, ATL2, CLNS1A, FKBP1A, DNAJC10, SEC11A, BRCC3, CISD1, MBNL1, CTBP2, TFB2M, TIMM13, TAP1, DAG1, ANP32E, STMN1, NELFA, HPCAL1, HIBADH, SCLY

Column: 41586_2022_4898_MOESM6_ESM.xlsx-Sheet1-Unnamed_8
Genes (45): MTREX, PDRG1, PDLIM2, NUP50, P3H2, TOMM20, SERPINI1, TSSC4, PLEKHG3, FKBP8, MIS12, RNF2, MRPS5, ZSCAN2, UAP1L1, ACIN1, ARHGEF40, CRYAB, RPA2, CD55, TOP2B, OGDH, CEPT1, PLAA, RABEP2, SCAPER, IRF2BPL, NDUFS7, GOSR1, ZEB1, CD44, SLC25A20, RRP8, CPT1A, GAA, FHL3, SMARCA5, CUL1, ITGB1, MARVELD1, DSN1, HDDC2, CC2D1A, STIP1, HSPA14

Column: 41586_2022_4898_MOESM6_ESM.xlsx-Sheet1-Unnamed_9
Genes (45): HNRNPA1, TUBA1C, HSBP1, SLC12A2, IK, WDR76, SERPINB9, PHF5A, KYAT3, NELFB, KATNB1, PRSS8, DHFR, HERPUD1, UBA5, MT-CO3, RELCH, MAN2B1, RAB31, NCAPD2, IMPDH2, NCKIPSD, MED24, APPL1, RRM2, ITCH, EIF2A, SH3BGRL3, MICU1, RAP1A, CLN3, SNUPN, DNPH1, SNRPG, RCN1, HAUS7, MGST1, H1-3, SUPT6H, EIF4ENIF1, SDF2, SF3B5, CRTAP, CMTR1, LSG1

Column: 41586_2022_4898_MOESM6_ESM.xlsx-Sheet1-Unnamed_10
Genes (45): SUMO3, SLC25A4, TTN, IDE, SLC9A6, HNRNPH2, SGSM3, NUP107, JAGN1, UPF2, ATG16L1, TRPS1, PDCL, TASOR, FABP5, PALM2AKAP2, TP53RK, MT-ATP6, TRMU, PSORS1C2, MRPL42, KTI12, INPPL1, DARS2, TAX1BP3, DYNC1LI1, NR2C2AP, HEXA, CMIP, NCEH1, ZNF668, FAIM, VAV2, GNB1L, ROBO1, LRP1, SPATS2, SAPCD2, ETFA, SF3B3, WDR54, CKS2, SDHC, RELA, SNX17

Column: 41586_2022_4898_MOESM6_ESM.xlsx-Sheet1-Unnamed_11
Genes (33): ELF2, CDC45, STX8, RBM27, LONP2, POLE4, KIF3B, TOR4A, RPL36AL, GALK2, SLC27A4, HDHD2, PITX1, KLHL13, CENPK, EXOSC4, EIF4E, SHCBP1, C11orf68, MRPL49, RTCB, USP34, TMEM201, ACSL3, POLR1A, AURKA, TMX4, GSTM3, ANAPC10, CDK1, NVL, LCLAT1, TK1

Column: 41586_2022_4898_MOESM6_ESM.xlsx-Sheet1-Unnamed_12
Genes (13): SORBS2, CAMK1D, C11orf98, RCN2, ADM, EEF2, PPL, EPS8L2, GSR, HSPBP1, MACROD1, GLUL, CHP1

Column: 41586_2022_4898_MOESM6_ESM.xlsx-Sheet1-Unnamed_14
Genes (5): LPCAT3, RFXAP, GSN, IDH1, SDC2

Column: 41586_2022_4898_MOESM6_ESM.xlsx-Sheet1-Unnamed_15
Genes (21): EAPP, CYP1A1, SAMD9, UQCC3, LLGL2, CCDC80, CBR3, FAT4, USP28, UACA, FOXE1, TTI1, SCEL, COQ9, DCTN6, QRICH1, ANXA4, ELF3, SERPINB2, HEATR5A, CLTA

Column: 41586_2022_4898_MOESM11_ESM.xlsx-Fig_5l-Unnamed_1
Genes (655): NUDT2, TXNDC12, MRPL37, PRDX2, TRMU, MT-CO2, BCL2L13, EEFSEC, LETM1, NDUFA12, PTGES2, MRPL54, MRPL51, GPI, GSTO1, HIBCH, UQCRQ, POLDIP2, ACACA, ABHD10, SLC25A5, ISCA2, PTRH2, MT-ND6, MRPL10, BNIP3L, KIF1B, PTS, CCDC51, PDHX, TRMT61B, BLOC1S1, CHCHD3, POLRMT, COX7A2L, HEBP1, NDUFS2, SAMM50, GDAP1, NIT2, MRPS34, TFB2M, SPTLC2, CYC1, WDR81, TACO1, TIMMDC1, PC, CASP8, COX6C, PAICS, MRPL22, OCIAD1, EARS2, MTFR1, MRPL4, TUFM, PRDX5, NIT1, P4HB, BOLA3, TIMM9, MRPS18A, HMBS, ATP5MG, ALDH1B1, UQCRFS1, ACOX3, PTRH1, ETFDH, MTCH2, TOMM5, TXN2, MRPL55, NSUN4, FDXR, MRPS15, HINT2, TIMM8A, HTATIP2, NDUFC1, RHOT2, AGK, ABCF2, IDH1, SLC25A20, SLC25A6, RPS18, RAB32, RAB35, TSFM, SLIRP, RPS15A, NDUFS3, GSTK1, DHCR24, MRPS35, NDUFS7, FIS1, DBT, MRPL18, PGAM5, PUS1, MRPS24, OPA1, MRPS14, PAM16, MRPS2, LYPLAL1, LRPPRC, MRPL47, MCCC1, PMPCA, NDUFA6, ACOT13, TTC19, GLRX5, COQ6, MRPL19, NDUFA7, MRPS18B, TAMM41, NDUFB11, ECI2, MRPL46, ACSL1, UQCRH, SUCLA2, RPS14, ECSIT, NDUFB5, QDPR, UQCRC2, CPT1A, TRAP1, MTPAP, TMEM65, MPC2, ATP5F1B, TPI1, MRRF, COA6, ATP5ME, NARS2, MRPS10, MRPL40, QTRT1, MGST3, MRPS6, CEP89, NDUFB9, CPS1, MTHFD2, DTYMK, GADD45GIP1, REXO2, RCN2, LYPLA1, IDH3A, MCCC2, CPT2, MRPL28, PSMA6, MIMS1, NDUFV1, ECH1, NUDT5, MRPS11, YME1L1, DNM1L, NDUFAF3, MRPS17, SFXN3, AASS, PPWD1, DHRS4, GRPEL2, MRPS25, LDHB, YARS2, OAT, BID, NDUFV2, SLC25A46, NDUFA9, NUBPL, ACADM, ATAD3A, BCS1L, SCCPDH, ALDH9A1, ELAC2, HINT1, DBI, CYB5R3, ME1, MT-CO3, TST, MACROD1, RPL10A, GAPDH, ISCU, DLST, COX5B, CYB5A, SLC25A1, FAM162A, HCCS, ATP5F1A, BCL2L1, GTPBP10, ECHDC3, DNAJC11, PYCR2, FAHD1, OGDH, COX17, MRPL16, HSPA9, SND1, LACTB, STOML2, RPL34, BAD, ATP5F1C, ETFA, SUPV3L1, SCO1, NDUFB10, MTFP1, SYNJ2BP, MRPS18C, TIMM23, CBR4, GRSF1, EMC2, CMC2, MPST, RAB24, APOOL, LIAS, GRPEL1, BCKDHA, MAVS, SCP2, MDH1, GOT2, TIMM10, ABCB6, YBEY, MDH2, MGST1, HSPD1, AKAP1, TIMM13, ECI1, GNG5, TIMM50, FTH1, TRMT10C, ATP5MK, NOA1, SSBP1, PRDX4, PDP1, MMUT, GSTZ1, GCDH, MIX23, MT-ATP6, COX15, PDPR, KARS1, NDUFB6, PHB1, SHMT2, FDX1, METTL5, FASTKD2, CS, MRPS33, COX7C, ARMC10, DNAJC19, TOMM7, AKR7A2, TARS1, OXR1, MRPS12, FDPS, NDUFS8, NDUFA2, MRPL38, NT5C, ERAL1, MRPL1, NME6, COQ7, TFB1M, ATP5F1D, NIPSNAP3A, AIFM1, MICOS10, MRPS23, TOMM34, NIF3L1, COX6B1, COX4I1, MRPL17, ACAD8, SPR, NDUFB7, HADHA, HK2, MRPS27, TRMT11, GOLPH3, GLS, CLIC4, BCKDHB, AARS2, MRPL12, LARS2, MRPL30, GUK1, FECH, LONP1, PPOX, PYCR1, ALDH3A2, MIPEP, GCSH, PDE12, NDUFAF7, SARS2, DDX28, PRORP, ATPAF2, ATAD1, COMTD1, COX20, PDHB, DDAH1, CYB5B, PRDX6, DGUOK, SDHC, NDUFB4, DHRS7B, PNPT1, MFN1, MRPL39, MRPL45, TXNRD2, FKBP8, MCAT, OCIAD2, SLC25A32, MRPL48, PARK7, IDI1, SHMT1, MT-CYB, TRIAP1, MTG1, NDUFAF2, FH, TCIRG1, HADHB, GLOD4, AK2, ATP5PD, MRPL11, MRPL24, GFM1, DAP3, ACO2, SNAP29, MFF, IARS2, HSDL2, TIMCC, FASN, HK1, MRPL20, UQCRC1, MRPL14, AHCYL1, SOD1, MYG1, COMT, DUT, ACAA2, SLC25A10, SPRYD4, TOMM22, MTHFD1L, MRPL41, PACSIN2, HMGCL, MRPS9, TOMM40, NDUFB1, MTHFS, DHRS1, GSR, CBR3, CPOX, MCEE, MRPS31, COX5A, PRDX3, ECHS1, COQ5, SLC25A12, CHCHD4, MRPS26, GPD2, PPIF, HTRA2, ARL2, MRPL53, MRPL50, PREPL, HIBADH, ALDH6A1, FLAD1, RARS2, TFAM, FASTKD5, NDUFA5, TOMM20, EXOG, PCCB, NDUFA13, DECR1, LAP3, POLG2, NDUFS4, CISD1, NDUFS1, FOXRED1, FPGS, DCXR, VDAC3, GPX4, DNAJA3, CISD2, NDUFAB1, UQCR10, TRUB2, HAGH, SDHAF2, SLC25A3, MRPL42, ATIC, PPA2, LACTB2, MRPL13, DARS2, ETHE1, IDE, SCO2, NUCB2, TIMM44, MMAB, OTC, ACADVL, ACADSB, ABHD11, SDHB, ACAD9, IDH2, TMEM11, HSPE1, PLGRKT, TEFM, CAT, OXCT1, ATP5MC1, TXNRD1, HADH, COA3, ARF5, ACOT9, NDUFB3, PHB2, ALDH5A1, ATP5PO, CLPB, MRPS28, GLUD1, AK3, SLC25A19, MLH1, SLC16A1, PDHA1, SLC25A24, NCOA4, RHOT1, GPX1, MICU1, HARS2, ALDH2, NDUFA11, ABCB10, NIPSNAP1, ACO1, ACSL4, MRPL44, VDAC2, COQ9, DNAJC15, UQCRB, SLC25A17, ACAT1, PMPCB, DLAT, MTCH1, NDUFS6, ATAD3B, VWA8, C1QBP, NUDT9, CCT7, NT5DC2, MPV17, ACSF3, FKBP10, NDUFAF4, MAOA, MTX2, SUCLG1, ALDH7A1, PRXL2A, RARS1, PNPO, ECHDC1, RDH14, NME3, TOP3A, HSD17B8, BCAT2, CLPX, XPNPEP3, TRMT1, MICOS13, MMADHC, TSPO, CYCS, MRPL15, NDUFA8, ACOT7, PANK2, TMEM205, NNT, ABCB7, NFS1, COX16, RDH11, MRPS22, ACLY, HSD17B4, OXA1L, SDSL, AIFM2, GRHPR, ABCD1, COASY, CHDH, DHX30, TRNT1, DIABLO, MRPL43, SURF1, SLC25A22, ATP5PF, MRPL21, AFG3L2, ATP5MJ, RMND1, ATP5IF1, SLC25A11, MRPL9, RFK, NCEH1, SDHA, TIMM17B, PCCA, ME2, AKAP10, TKT, PITRM1, ABCD3, IDH3G, SDHD, MCU, MRPS7, GHITM, MRPL34, IDH3B, SLC25A4, HSDL1, CRYZ, IMMT, FUNDC2, ATP5PB, CHCHD2, ETFB, MRPL2, MTHFD1, MRPS30, SLC25A13, TARS2, NDUFA10, DLD, MRPS16, MRPS5, BDH1, LAMC1, PET100, DNAJC30, NFU1, STOM, NDUFS5, CLPP, NDUFAF1, MRPL49, CRAT, NBR1, SFXN1, TIMM21, RPL35A, ATP5MF, NLN, HSD17B10, COXFA4, ENDOG, DHODH, PTCD3, ACAA1, PARS2, SUCLG2, TSTD1, FASTKD4, ATP5F1E, VDAC1, CHPT1, ATXN2, CARS2, MFN2, ALDH18A1, BAX, PI4KA, PTCD1

Column: 41586_2022_4898_MOESM11_ESM.xlsx-Fig_S8d-f-Unnamed_1
Genes (8): ITGA6, KRT10, TFAM, SNAI2, KRT8, CD36, NSUN3, CD44

Column: 41586_2022_4898_MOESM11_ESM.xlsx-Fig_S8d-f-Unnamed_37
Genes (7): CD36, SNAI2, ITGA6, TFAM, KRT8, KRT10, CD44
